Paper: PMC3542376
Source: Rummagene, which extracts columns of genes from supplementary tables. Genes are given as human symbols even where the study used another organism, and not in the table's order.

Column: pone.0053750.s003.doc-0-PARTNERS
Caption: ornitine decarboxylase (ODC) were included as positive and negative control, respectively. Results reported in **Table S3**  Mapping of the interacting domain of PRMT6. (DOC)  Click here for additional data file
Genes (23): CASP6, CDK5RAP3, CDK9, FH, HINT1, HPRT1, HYPK, LDHB, MIF, MTF2, NOB1, PA2G4, PRDX4, PRKX, PRMT6, PRPF39, PTS, QPRT, SAAL1, SEPTIN7, SVEP1, TUBB2A, UTP6
